Source: Rummagene, which extracts columns of genes from supplementary tables. Genes are given as human symbols even where the study used another organism, and not in the table's order.

Genes (40): ABHD12 ABHD4 ABHD6 ALOX5 CYP2D6 DAGLA FAAH FABP3 FABP5 GDE1 GDPD1 GDPD3 MGLL NAAA NAPEPLD NAT1 PLA2G12A PLA2G4A PLA2G4B PLA2G4C PLA2G6 PLA2G7 PLCB1 PLCB2 PLCB3 PLCB4 PLCD1 PLCD3 PLCE1 PLCG1 PLCG2 PLCH1 PLCH2 PLCL1 PLCL2 PLD1 PLD2 PTGS2 PTPN22 TRPV1
Column: 41598_2022_13488_MOESM3_ESM.xlsx-Table_S2-Differential_gene_expression_analysis_of_all_cases_and_controls; 41598_2022_13488_MOESM3_ESM.xlsx-Table_S2-Unnamed_1; 41598_2022_13488_MOESM5_ESM.xlsx-TableS9-ST2_Differential_gene_expression_analysis_between_the_menstrual_and_early_proliferative_stage; 41598_2022_13488_MOESM5_ESM.xlsx-TableS9-Unnamed_1; 41598_2022_13488_MOESM5_ESM.xlsx-TableS10-ST3_Differential_gene_expression_analysis_between_the_early_proliferative_and_mid_proliferative_stage; and 9 more
Caption: either compared together and taking into account menstrual cycle as a co-variate (Supplementary Table **S2**)  Supplementary Information 3

Genes (35): ABHD12 ABHD4 ABHD6 ALOX5 DAGLA FAAH FABP5 GDE1 GDPD1 GDPD3 MGLL NAAA NAPEPLD NAT1 PLA2G12A PLA2G4A PLA2G4B PLA2G4C PLA2G6 PLA2G7 PLCB1 PLCB4 PLCD1 PLCD3 PLCE1 PLCG1 PLCG2 PLCH1 PLCH2 PLCL1 PLCL2 PLD1 PLD2 PTGS2 PTPN22
Column: 41598_2022_13488_MOESM6_ESM.xlsx-Array_RNA_Seq_Correlation-Ensembl_ID; 41598_2022_13488_MOESM6_ESM.xlsx-Array_RNA_Seq_Correlation-Array_Gene_ID
Caption: inability of microarray to measure all transcript variations and different detection thresholds (Supplementary Table **S15**)  Supplementary Information 6

Genes (33): ABHD12 ABHD4 ABHD6 ALOX5 FAAH FABP5 GDPD1 GDPD3 MGLL NAAA NAPEPLD NAT1 PLA2G12A PLA2G4A PLA2G4B PLA2G4C PLA2G6 PLA2G7 PLCB1 PLCB4 PLCD1 PLCD3 PLCE1 PLCG1 PLCG2 PLCH1 PLCH2 PLCL1 PLCL2 PLD1 PLD2 PTGS2 PTPN22
Column: 41598_2022_13488_MOESM6_ESM.xlsx-Array_RNA_Seq_Correlation-RNA_seq_Gene_ID
Caption: inability of microarray to measure all transcript variations and different detection thresholds (Supplementary Table **S15**)  Supplementary Information 6

Genes (68): ABHD12 ABHD4 ABHD6 ALOX12 ALOX15 ALOX5 AMT CNR1 CNR2 CYP2D6 CYP3A4 CYP4F2 FAAH FABP1 FABP2 FABP3 FABP4 FABP5 FABP6 FABP7 GDPD1 GDPD3 GPR119 GPR55 MGLL NAAA NAPEPLD NAT1 NAT2 PLA2G10 PLA2G12A PLA2G12B PLA2G1B PLA2G2A PLA2G2C PLA2G2E PLA2G2F PLA2G3 PLA2G4A PLA2G4B PLA2G4C PLA2G4D PLA2G4E PLA2G4F PLA2G5 PLA2G6 PLA2G7 PLCB1 PLCB2 PLCB3 PLCB4 PLCD1 PLCD3 PLCD4 PLCE1 PLCG1 PLCG2 PLCH1 PLCH2 PLCL1 PLCL2 PLCZ1 PLD1 PLD2 PTGS2 PTPN22 TRPA1 TRPV1
Column: 41598_2022_13488_MOESM2_ESM.xlsx-Sheet1-Gene_expression_of_the_ECS_detected_in_endometrium_samples
Caption: more samples, 40 were expressed in greater than 90% of all samples (Supplementary Table **S1**)  Supplementary Information 2

Genes (5): FABP1 GPR119 PLA2G12B PLA2G2F PLCZ1
Column: 41598_2022_13488_MOESM2_ESM.xlsx-Sheet1-Unnamed_2
Caption: more samples, 40 were expressed in greater than 90% of all samples (Supplementary Table **S1**)  Supplementary Information 2

Genes (39): ABHD12 ABHD4 ABHD6 ALOX5 AMT CYP2D6 FAAH FABP3 FABP5 GDPD1 GDPD3 MGLL NAAA NAPEPLD NAT1 PLA2G12A PLA2G4A PLA2G4B PLA2G4C PLA2G6 PLA2G7 PLCB1 PLCB2 PLCB3 PLCB4 PLCD1 PLCD3 PLCE1 PLCG1 PLCG2 PLCH1 PLCH2 PLCL1 PLCL2 PLD1 PLD2 PTGS2 PTPN22 TRPV1
Column: 41598_2022_13488_MOESM2_ESM.xlsx-Sheet1-Unnamed_3
Caption: more samples, 40 were expressed in greater than 90% of all samples (Supplementary Table **S1**)  Supplementary Information 2

Genes (59): ABHD12 ABHD4 ABHD6 ALOX12 ALOX15 ALOX5 AMT CNR1 CNR2 CYP2D6 CYP3A4 FAAH FABP2 FABP3 FABP4 FABP5 FABP6 GDPD1 GDPD3 GPR55 MGLL NAAA NAPEPLD NAT1 NAT2 PLA2G10 PLA2G12A PLA2G2A PLA2G2C PLA2G3 PLA2G4A PLA2G4B PLA2G4C PLA2G4D PLA2G4E PLA2G4F PLA2G5 PLA2G6 PLA2G7 PLCB1 PLCB2 PLCB3 PLCB4 PLCD1 PLCD3 PLCD4 PLCE1 PLCG1 PLCG2 PLCH1 PLCH2 PLCL1 PLCL2 PLD1 PLD2 PTGS2 PTPN22 TRPA1 TRPV1
Column: 41598_2022_13488_MOESM2_ESM.xlsx-Sheet1-Unnamed_4
Caption: more samples, 40 were expressed in greater than 90% of all samples (Supplementary Table **S1**)  Supplementary Information 2

Genes (62): ABHD12 ABHD4 ABHD6 ALOX12 ALOX15 ALOX5 AMT CNR1 CNR2 CYP2D6 CYP3A4 CYP4F2 FAAH FABP2 FABP3 FABP4 FABP5 FABP6 FABP7 GDPD1 GDPD3 GPR55 MGLL NAAA NAPEPLD NAT1 NAT2 PLA2G10 PLA2G12A PLA2G1B PLA2G2A PLA2G2C PLA2G3 PLA2G4A PLA2G4B PLA2G4C PLA2G4D PLA2G4E PLA2G4F PLA2G5 PLA2G6 PLA2G7 PLCB1 PLCB2 PLCB3 PLCB4 PLCD1 PLCD3 PLCD4 PLCE1 PLCG1 PLCG2 PLCH1 PLCH2 PLCL1 PLCL2 PLD1 PLD2 PTGS2 PTPN22 TRPA1 TRPV1
Column: 41598_2022_13488_MOESM2_ESM.xlsx-Sheet1-Unnamed_5
Caption: more samples, 40 were expressed in greater than 90% of all samples (Supplementary Table **S1**)  Supplementary Information 2

Genes (5): MGLL PLA2G4A PLCB1 PLCG1 PLCL1
Column: 41598_2022_Article_13488.nxml--Early_secretory
Caption: Of the 70 genes selected from a priori list for examination we found only **1**  List of 5 most expressed genes across the menstrual cyclePLCG1PLCB4MAGLPLCL1PLA2G7

Genes (5): MGLL PLCB1 PLCB4 PLCG1 PLCL1
Column: 41598_2022_Article_13488.nxml--Mid_secretory
Caption: Of the 70 genes selected from a priori list for examination we found only **1**  List of 5 most expressed genes across the menstrual cyclePLCG1PLCB4MAGLPLCL1PLA2G7

Genes (5): MGLL PLA2G7 PLCB4 PLCG1 PLCL1
Column: 41598_2022_Article_13488.nxml--Late_secretory
Caption: Of the 70 genes selected from a priori list for examination we found only **1**  List of 5 most expressed genes across the menstrual cyclePLCG1PLCB4MAGLPLCL1PLA2G7

Genes (41): ABHD12 ABHD4 ABHD6 ALOX5 CNR1 CYP2D6 DAGLA FAAH FABP3 FABP5 GDE1 GDPD1 GDPD3 MGLL NAAA NAPEPLD NAT1 PLA2G12A PLA2G4A PLA2G4B PLA2G4C PLA2G6 PLA2G7 PLCB1 PLCB2 PLCB3 PLCB4 PLCD1 PLCD3 PLCE1 PLCG1 PLCG2 PLCH1 PLCH2 PLCL1 PLCL2 PLD1 PLD2 PTGS2 PTPN22 TRPV1
Column: 41598_2022_13488_MOESM4_ESM.xlsx-Table_S3-Differential_gene_expression_analysis_of_cases_and_controls_in_the_menstrual_stage; 41598_2022_13488_MOESM4_ESM.xlsx-Table_S3-Unnamed_1
Caption: a co-variate (Supplementary Table S2), or when comparing each cycle stage individually (Supplementary Table **S3**)  Supplementary Information 4

Genes (42): ABHD12 ABHD4 ABHD6 ALOX5 CYP2D6 DAGLA FAAH FABP3 FABP5 FABP6 GDE1 GDPD1 GDPD3 MGLL NAAA NAPEPLD NAT1 PLA2G12A PLA2G4A PLA2G4B PLA2G4C PLA2G6 PLA2G7 PLCB1 PLCB2 PLCB3 PLCB4 PLCD1 PLCD3 PLCD4 PLCE1 PLCG1 PLCG2 PLCH1 PLCH2 PLCL1 PLCL2 PLD1 PLD2 PTGS2 PTPN22 TRPV1
Column: 41598_2022_13488_MOESM4_ESM.xlsx-Table_S4-ST10_Differential_gene_expression_analysis_of_cases_and_controls_in_the_mid_proliferative_stage; 41598_2022_13488_MOESM4_ESM.xlsx-Table_S4-Unnamed_1
Caption: a co-variate (Supplementary Table S2), or when comparing each cycle stage individually (Supplementary Table **S3**)  Supplementary Information 4

Genes (42): ABHD12 ABHD4 ABHD6 ALOX5 CYP2D6 DAGLA FAAH FABP3 FABP5 FABP6 GDE1 GDPD1 GDPD3 MGLL NAAA NAPEPLD NAT1 NAT2 PLA2G12A PLA2G4A PLA2G4B PLA2G4C PLA2G6 PLA2G7 PLCB1 PLCB2 PLCB3 PLCB4 PLCD1 PLCD3 PLCE1 PLCG1 PLCG2 PLCH1 PLCH2 PLCL1 PLCL2 PLD1 PLD2 PTGS2 PTPN22 TRPV1
Column: 41598_2022_13488_MOESM4_ESM.xlsx-Table_S5-ST11_Differential_gene_expression_analysis_of_cases_and_controls_in_the_late_proliferative_stage; 41598_2022_13488_MOESM4_ESM.xlsx-Table_S5-Unnamed_1
Caption: a co-variate (Supplementary Table S2), or when comparing each cycle stage individually (Supplementary Table **S3**)  Supplementary Information 4

Genes (41): ABHD12 ABHD4 ABHD6 ALOX5 DAGLA FAAH FABP3 FABP5 GDE1 GDPD1 GDPD3 MGLL NAAA NAPEPLD NAT1 PLA2G10 PLA2G12A PLA2G4A PLA2G4B PLA2G4C PLA2G4F PLA2G6 PLA2G7 PLCB1 PLCB2 PLCB3 PLCB4 PLCD1 PLCD3 PLCE1 PLCG1 PLCG2 PLCH1 PLCH2 PLCL1 PLCL2 PLD1 PLD2 PTGS2 PTPN22 TRPV1
Column: 41598_2022_13488_MOESM4_ESM.xlsx-Table_S6-ST12_Differential_gene_expression_analysis_of_cases_and_controls_in_the_early_secretory_stage; 41598_2022_13488_MOESM4_ESM.xlsx-Table_S6-Unnamed_1
Caption: a co-variate (Supplementary Table S2), or when comparing each cycle stage individually (Supplementary Table **S3**)  Supplementary Information 4

Genes (45): ABHD12 ABHD4 ABHD6 ALOX5 CNR1 CNR2 DAGLA FAAH FABP3 FABP4 FABP5 GDE1 GDPD1 GDPD3 MGLL NAAA NAPEPLD NAT1 PLA2G10 PLA2G12A PLA2G2A PLA2G4A PLA2G4B PLA2G4C PLA2G4F PLA2G6 PLA2G7 PLCB1 PLCB2 PLCB3 PLCB4 PLCD1 PLCD3 PLCE1 PLCG1 PLCG2 PLCH1 PLCH2 PLCL1 PLCL2 PLD1 PLD2 PTGS2 PTPN22 TRPV1
Column: 41598_2022_13488_MOESM4_ESM.xlsx-Table_S7-ST13_Differential_gene_expression_analysis_of_cases_and_controls_in_the_mid_secretory_stage; 41598_2022_13488_MOESM4_ESM.xlsx-Table_S7-Unnamed_1
Caption: a co-variate (Supplementary Table S2), or when comparing each cycle stage individually (Supplementary Table **S3**)  Supplementary Information 4

Genes (43): ABHD12 ABHD4 ABHD6 ALOX5 CNR1 CNR2 CYP2D6 DAGLA FAAH FABP3 FABP5 GDE1 GDPD1 GDPD3 MGLL NAAA NAPEPLD NAT1 PLA2G12A PLA2G4A PLA2G4B PLA2G4C PLA2G4F PLA2G6 PLA2G7 PLCB1 PLCB2 PLCB3 PLCB4 PLCD1 PLCD3 PLCE1 PLCG1 PLCG2 PLCH1 PLCH2 PLCL1 PLCL2 PLD1 PLD2 PTGS2 PTPN22 TRPV1
Column: 41598_2022_13488_MOESM4_ESM.xlsx-Table_S8-S15_Differential_gene_expression_analysis_of_cases_and_controls_in_the_late_secretory_stage; 41598_2022_13488_MOESM4_ESM.xlsx-Table_S8-Unnamed_1
Caption: a co-variate (Supplementary Table S2), or when comparing each cycle stage individually (Supplementary Table **S3**)  Supplementary Information 4

Paper: PMC9174470
